Gene lists read by software from the paper's tables and supplementary files (Rummagene). Names were converted to human gene symbols, whatever the organism studied; row order is not kept.

Genes (41): AR, CDX2, CEBPB, CREBBP, CTCF, E2F1, E2F4, E2F6, EP300, ERG, FOSL2, GATA6, GTF2B, HEY1, HNF4A, JUN, JUND, MAX, MED12, MYC, NANOG, NR3C2, RAD21, REST, SETDB1, SIN3A, SMAD2, SMAD3, SMAD4, SMARCA4, SMARCC1, SMARCC2, SPI1, STAT1, TAF1, TCF7L2, TFAP2A, TFAP2C, TP63, YY1, ZNF263
Column: CAS-114-63-s001.docx-2-TF_Symbol
Caption: well sets for each sample. Primers used in the assay are listed in Table **S1**  Table S1 Table S2 Table S3 Table S4  Click here for additional data file

Paper: PMC9807510
